Paper: PMC4504076
Gene lists read by software from the paper's tables and supplementary files (Rummagene). Names were converted to human gene symbols, whatever the organism studied; row order is not kept.

Column: gei-7-2014-001.nxml--GENE_LOCI
Caption: from the combined Korean control and cancer samples comprising 17 CN-gains and 13 CN-losses (**Table 2**)  Correlation-based CNV-features for Korean samplesIntergenicLPAMIR clusterCentromereARHGAP44, ELAC2AKT2ABL2CFHR3VIL, USP37, RQCDZDHHC11PHAXBTNL8EEF1A1NUP43, PCMT1TARPOR5P2BCAR4CYP4F2ZNF160, ZNF415
Genes (11): ABL2, AKT2, BTNL8, CFHR3, CYP4F2, EEF1A1, LPA, OR5P2, PHAX, TARP, ZDHHC11
